Paper: PMC8106353 (part 2 of 3)
Source: Rummagene, which extracts columns of genes from supplementary tables. Genes are given as human symbols even where the study used another organism, and not in the table's order.

Column: pnas.2020125118.sd04.xlsx-Gene_list_CM_specific-Gene_name
Genes (658): AACS, AAK1, AARS1, ABAT, ABI3BP, ABLIM1, ACE, ACHE, ACLY, ACYP1, ADARB1, ADCY2, ADCYAP1, ADCYAP1R1, ADD2, ADGRL1, ADM, ADORA2A, AGK, AGPAT1, AGT, AKAP8L, AKT3, ALDH1L1, ALDH2, ALDH5A1, ALDH7A1, AMIGO2, AMOTL1, AMPH, ANK2, ANK3, ANOS1, ANP32A, ANXA2, AP2M1, AP3B2, APBA1, APP, APRT, AQP4, ARCN1, ARHGAP32, ARID1B, ARL6IP4, ARL6IP5, ASAP1, ASCC2, ASXL3, ATP1B2, ATP2A2, ATP2C1, ATP5F1A, ATP6V0A1, ATP6V1C1, ATP8A2, ATRX, AUTS2, B3GALT1, B3GALT2, BAALC, BACE1, BBS2, BCAS1, BCR, BMAL1, BRAF, BRINP1, BRINP2, BRSK2, BTBD3, CA10, CACNA1A, CACNA1C, CACNA1E, CACNA1G, CACNA1H, CACNA2D1, CACNA2D2, CACNA2D3, CACNB3, CACNB4, CACNG5, CACNG7, CACNG8, CADM1, CALB2, CAMK4, CAMKK2, CAMKV, CARTPT, CASK, CBLN1, CBLN4, CCDC184, CCN2, CCN3, CCND2, CCNDBP1, CD47, CDC34, CDH12, CDH13, CDH2, CDH6, CDH7, CDH8, CDHR1, CDK2AP1, CDKL5, CHD3, CHD8, CHL1, CHRM3, CHRM4, CHRNA2, CHRNA4, CHRNB2, CHST11, CIAPIN1, CIT, CLASP2, CLCN3, CLCN7, CLIP2, CLMN, CLMP, CLVS2, CNKSR2, CNKSR3, CNP, CNTNAP4, COL25A1, COPS5, CORO2B, CPLX3, CPNE6, CPNE7, CREBBP, CRH, CRHBP, CRIM1, CRTAC1, CSNK1D, CSNK1G2, CSPG5, CTNNA2, CTNNB1, CTTN, CUX1, CYB5R1, CYGB, CYRIA, CYRIB, DCLK3, DEAF1, DEXI, DGCR2, DGKD, DGKZ, DKK3, DLAT, DLG4, DLGAP4, DMTN, DNAJC7, DNER, DOCK4, DPP6, DPYSL5, DSCAM, DTNBP1, DUSP14, DYNC1H1, DYRK1A, EDEM3, EDNRB, EEF1A2, EEF2K, EFNA5, EIF4H, ENOPH1, EP300, EPC1, EPHA4, EPHA5, EPHA8, ESRRA, ESRRG, ETFA, ETV6, FAM135B, FAM3C, FAM43A, FARSA, FBXO32, FBXW7, FGF11, FGF9, FHDC1, FHOD3, FIGN, FNBP1L, FOS, FRZB, FSTL1, FXYD6, FZD3, GABRA1, GABRA3, GABRA5, GABRB3, GABRG2, GAD1, GAD2, GAP43, GFAP, GFRA1, GIT1, GJC1, GJD2, GLRA3, GLRB, GLRX, GLRX3, GLUD1, GLYR1, GM2A, GNAL, GNAO1, GNAS, GPM6B, GPR153, GPR161, GPRC5B, GRIA2, GRIA4, GRID2IP, GRIK1, GRIK2, GRIN1, GRIN2B, GRM1, GRM3, GRM4, GRM7, GSG1L, GSK3A, GSTA4, GTF2I, GUCY1A1, HAPLN3, HAPLN4, HCN4, HERC1, HEXA, HIVEP2, HLF, HNRNPU, HOMER2, HRH3, HS6ST3, HSD17B12, HSPD1, HTR7, ICAM5, ID2, IDH2, IDH3A, IDUA, IGFBP3, IGFBP4, IGFBP5, IGFBP6, IGSF9B, IL1RAP, IMPA1, INA, INHBA, INPP4B, INPP5A, INSYN1, INSYN2A, IP6K1, IRF3, ITGA7, ITGB1, ITM2C, ITPR1, ITPR2, JDP2, JMJD1C, JUP, KCNA2, KCNA4, KCNAB2, KCNB1, KCNB2, KCNC2, KCNH2, KCNH8, KCNIP1, KCNJ6, KCNMA1, KCNQ3, KCTD1, KCTD13, KCTD14, KCTD17, KCTD2, KDM3A, KDM6B, KIF3C, KIF5A, KITLG, KLC1, KMT2C, KMT5A, L1CAM, LCP1, LDLR, LEF1, LGALS1, LGI4, LHFPL3, LHFPL6, LIFR, LIMCH1, LIMK1, LIN7A, LMO1, LMO3, LPAR1, LRP8, LRRC3B, LRRTM1, LRTM2, LZTR1, MAG, MAGEL2, MAL2, MAP2K1, MAP2K2, MAPK11, MAPK3, MAPT, MARK1, MAS1, MBP, ME3, MEF2A, MEIS2, METTL9, MGAT1, MICU1, MLF2, MON1B, MRPL23, MRPL38, MRPL44, MSI2, MSMO1, MTCH2, MTMR9, MYO16, MYO5B, MYT1L, NBEA, NCDN, NCK1, NCKAP1, NDN, NDNF, NDUFB7, NECAB2, NECAP1, NECTIN1, NEFM, NETO1, NETO2, NF1, NFIA, NFIC, NFXL1, NKX2-1, NKX2-2, NLGN1, NLGN2, NLGN4X, NOG, NPC2, NPNT, NPTX2, NPY, NPY2R, NR1D1, NR4A1, NRCAM, NREP, NRG1, NRIP3, NRN1, NRXN1, NRXN2, NRXN3, NSD1, NSDHL, NSG2, NTNG1, NTRK2, NUTF2, NYAP2, OGFRL1, OPA1, OPCML, OSBPL2, OTX2, OXA1L, PACS1, PADI2, PAFAH1B1, PAK3, PAK5, PAM, PBRM1, PCDH10, PCDH11X, PCDH19, PCDH9, PCP4, PCP4L1, PDE1B, PDE5A, PDGFD, PDZD8, PEG10, PENK, PEX5, PGRMC2, PHACTR1, PHGDH, PHLDB1, PI4KA, PITPNA, PITPNC1, PITPNM2, PJA2, PKIA, PLCB1, PLCB4, PLCH2, PLEKHA7, PLEKHG1, PLLP, PLS3, PLXNA1, PLXNA4, PMVK, PNISR, PODXL2, PPARGC1A, PPM1A, PPM1G, PPP1R16B, PPP1R1B, PRDX2, PRDX3, PRDX6, PRICKLE1, PRKCA, PRKCG, PROX1, PRR12, PSD, PSMA4, PSMD11, PTCHD1, PTGR3, PTK2B, PTN, PTPN11, PTPN3, PTPRA, PTPRF, PTPRO, PTTG1IP, PYGL, RAB11FIP3, RAB1A, RAB7A, RADIL, RANGAP1, RAP1GAP, RARB, RASGRP2, RASSF4, RBFA, RBFOX1, RBP4, RCAN2, RCN1, RCN2, REEP2, RELN, RGS4, RIMS3, RND3, ROBO1, RORA, RPS21, RSRP1, RTN4RL2, S100B, SAMD14, SBNO1, SCG5, SCN1A, SCN1B, SCN3B, SCN8A, SCNM1, SCUBE1, SDHB, SEMA3F, SEMA5B, SEMA6A, SEMA6D, SEMA7A, SERPINE2, SERPINF1, SERPING1, SETBP1, SETD1A, SETD2, SETD5, SEZ6, SF3B1, SFXN1, SHANK2, SHANK3, SHOC2, SIPA1L2, SLC12A2, SLC12A5, SLC17A6, SLC1A1, SLC1A2, SLC1A3, SLC24A3, SLC29A1, SLC29A4, SLC2A1, SLC2A13, SLC39A6, SLC6A1, SLC6A7, SLC8A1, SLC9A6, SMAD7, SMG7, SNAP91, SNX18, SORCS2, SORL1, SOWAHA, SPARC, SPARCL1, SPAST, SPATS2L, SPOCK1, SPOCK2, SPP1, SRCAP, SRGAP2, SRPK2, SRR, SRSF5, SSTR2, SSTR4, ST6GALNAC5, STMN2, STMN4, STRIP2, STRN, STUB1, STX4, STXBP6, SUSD2, SUSD4, SV2B, SYN1, SYNGAP1, SYNJ1, SYNPR, SYT12, SYT4, TAC1, TAGLN3, TAOK2, TBC1D24, TENM3, TGFA, TIMP3, TLCD3B, TLE4, TM2D3, TMED3, TMEM108, TMEM130, TMEM179, TMEM196, TMX4, TNC, TNFRSF21, TOB2, TOMM20, TOMM70, TOX, TOX4, TRANK1, TRIM3, TRIM36, TRIP12, TRPC3, TSHZ1, TSPAN2, TSPYL2, TSPYL4, TYMS, TYRO3, UCP2, UNC5D, USP11, USP9X, VAT1, VAV3, VDAC2, VGF, VSTM2B, VWC2, WDR1, WDR47, WHRN, WNK2, WNT4, WNT7B, YWHAZ, ZBTB16, ZBTB20, ZBTB7C, ZDHHC14, ZEB2, ZHX1, ZIC1, ZIC4, ZNF423, ZNF521, ZNHIT1

Column: pnas.2020125118.sd04.xlsx-All_gene_list_in_CM_LGN-GeneSymbol
Genes (653): AACS, AAK1, AARS1, ABAT, ABI3BP, ABLIM1, ACE, ACHE, ACLY, ACYP1, ADARB1, ADCY2, ADCYAP1, ADCYAP1R1, ADD2, ADGRL1, ADM, ADORA2A, AGK, AGPAT1, AGT, AKAP8L, AKT3, ALDH1L1, ALDH2, ALDH5A1, ALDH7A1, AMIGO2, AMOTL1, AMPH, ANK2, ANK3, ANOS1, ANP32A, ANXA2, AP2M1, AP3B2, APBA1, APP, APRT, AQP4, ARCN1, ARHGAP32, ARID1B, ARL6IP4, ARL6IP5, ASAP1, ASCC2, ASXL3, ATP1B2, ATP2A2, ATP2C1, ATP5F1A, ATP6V0A1, ATP6V1C1, ATP8A2, ATRX, AUTS2, B3GALT1, B3GALT2, BAALC, BACE1, BBS2, BCAS1, BCR, BMAL1, BRAF, BRINP1, BRINP2, BRSK2, BTBD3, CA10, CACNA1A, CACNA1C, CACNA1E, CACNA1G, CACNA1H, CACNA2D1, CACNA2D2, CACNA2D3, CACNB3, CACNB4, CACNG5, CACNG7, CACNG8, CADM1, CALB2, CAMK4, CAMKK2, CAMKV, CARTPT, CASK, CBLN1, CBLN4, CCDC184, CCN2, CCN3, CCND2, CCNDBP1, CD47, CDC34, CDH12, CDH13, CDH2, CDH6, CDH7, CDH8, CDHR1, CDK2AP1, CDKL5, CHD3, CHD8, CHL1, CHRM3, CHRM4, CHRNA2, CHRNA4, CHRNB2, CHST11, CIAPIN1, CIT, CLASP2, CLCN3, CLCN7, CLIP2, CLMN, CLMP, CLVS2, CNKSR2, CNKSR3, CNP, CNTNAP4, COL25A1, COPS5, CORO2B, CPLX3, CPNE6, CPNE7, CREBBP, CRH, CRHBP, CRIM1, CRTAC1, CSNK1D, CSNK1G2, CSPG5, CTNNA2, CTNNB1, CTTN, CUX1, CYB5R1, CYGB, CYRIA, CYRIB, DCLK3, DEAF1, DEXI, DGCR2, DGKD, DGKZ, DKK3, DLAT, DLG4, DLGAP4, DMTN, DNAJC7, DOCK4, DPP6, DPYSL5, DSCAM, DTNBP1, DUSP14, DYNC1H1, DYRK1A, EDEM3, EDNRB, EEF1A2, EEF2K, EFNA5, EIF4H, ENOPH1, EPC1, EPHA4, EPHA5, EPHA8, ESRRA, ESRRG, ETFA, ETV6, FAM135B, FAM3C, FAM43A, FARSA, FBXO32, FBXW7, FGF11, FGF9, FHDC1, FHOD3, FIGN, FNBP1L, FOS, FRZB, FSTL1, FXYD6, FZD3, GABRA1, GABRA3, GABRA5, GABRB3, GABRG2, GAD1, GAD2, GAP43, GFAP, GFRA1, GIT1, GJC1, GJD2, GLRA3, GLRB, GLRX, GLRX3, GLUD1, GLYR1, GM2A, GNAL, GNAO1, GNAS, GPM6B, GPR153, GPR161, GRIA2, GRIA4, GRID2IP, GRIK2, GRIN1, GRIN2B, GRM1, GRM3, GRM4, GRM7, GSG1L, GSK3A, GSTA4, GTF2I, GUCY1A1, HAPLN3, HAPLN4, HCN4, HERC1, HEXA, HIVEP2, HLF, HNRNPU, HOMER2, HRH3, HS6ST3, HSD17B12, HSPD1, HTR7, ICAM5, ID2, IDH2, IDH3A, IDUA, IGFBP3, IGFBP4, IGFBP5, IGFBP6, IGSF9B, IL1RAP, IMPA1, INA, INHBA, INPP4B, INPP5A, INSYN1, INSYN2A, IP6K1, IRF3, ITGA7, ITGB1, ITM2C, ITPR1, ITPR2, JDP2, JMJD1C, JUP, KCNA2, KCNA4, KCNAB2, KCNB1, KCNB2, KCNC2, KCNH2, KCNH8, KCNIP1, KCNJ6, KCNMA1, KCNQ3, KCTD1, KCTD13, KCTD14, KCTD17, KCTD2, KDM3A, KDM6B, KIF3C, KIF5A, KITLG, KLC1, KMT2C, KMT5A, L1CAM, LCP1, LDLR, LEF1, LGALS1, LGI4, LHFPL3, LHFPL6, LIFR, LIMCH1, LIMK1, LIN7A, LMO1, LMO3, LPAR1, LRP8, LRRC3B, LRRTM1, LRTM2, MAG, MAGEL2, MAL2, MAP2K1, MAP2K2, MAPK11, MAPK3, MAPT, MARK1, MAS1, MBP, ME3, MEF2A, MEIS2, METTL9, MGAT1, MICU1, MLF2, MON1B, MRPL23, MRPL38, MRPL44, MSI2, MSMO1, MTCH2, MTMR9, MYO16, MYO5B, MYT1L, NBEA, NCDN, NCK1, NCKAP1, NDN, NDNF, NDUFB7, NECAB2, NECAP1, NECTIN1, NEFM, NETO1, NETO2, NF1, NFIA, NFIC, NFXL1, NKX2-1, NKX2-2, NLGN1, NLGN2, NLGN4X, NOG, NPC2, NPNT, NPTX2, NPY, NPY2R, NR1D1, NR4A1, NRCAM, NREP, NRG1, NRIP3, NRN1, NRXN1, NRXN2, NRXN3, NSD1, NSDHL, NSG2, NTNG1, NTRK2, NUTF2, NYAP2, OGFRL1, OPA1, OPCML, OSBPL2, OTX2, OXA1L, PACS1, PADI2, PAFAH1B1, PAK3, PAK5, PAM, PBRM1, PCDH10, PCDH11X, PCDH19, PCDH9, PCP4, PCP4L1, PDE1B, PDE5A, PDGFD, PDZD8, PEG10, PENK, PEX5, PGRMC2, PHACTR1, PHGDH, PHLDB1, PI4KA, PITPNA, PITPNC1, PITPNM2, PJA2, PKIA, PLCB1, PLCB4, PLCH2, PLEKHA7, PLEKHG1, PLLP, PLS3, PLXNA1, PLXNA4, PMVK, PNISR, PODXL2, PPARGC1A, PPM1A, PPM1G, PPP1R16B, PPP1R1B, PRDX2, PRDX3, PRDX6, PRICKLE1, PRKCA, PRKCG, PROX1, PRR12, PSD, PSMA4, PSMD11, PTCHD1, PTGR3, PTK2B, PTN, PTPN11, PTPN3, PTPRA, PTPRF, PTPRO, PTTG1IP, PYGL, RAB11FIP3, RAB1A, RAB7A, RADIL, RANGAP1, RAP1GAP, RARB, RASGRP2, RASSF4, RBFA, RBFOX1, RBP4, RCAN2, RCN1, RCN2, REEP2, RELN, RGS4, RIMS3, RND3, ROBO1, RORA, RPS21, RSRP1, RTN4RL2, S100B, SAMD14, SBNO1, SCG5, SCN1A, SCN1B, SCN3B, SCN8A, SCNM1, SCUBE1, SDHB, SEMA3F, SEMA5B, SEMA6A, SEMA6D, SEMA7A, SERPINE2, SERPINF1, SERPING1, SETBP1, SETD1A, SETD2, SETD5, SEZ6, SF3B1, SFXN1, SHANK2, SHANK3, SHOC2, SIPA1L2, SLC12A2, SLC12A5, SLC17A6, SLC1A1, SLC1A2, SLC1A3, SLC24A3, SLC29A1, SLC29A4, SLC2A1, SLC2A13, SLC39A6, SLC6A1, SLC6A7, SLC8A1, SLC9A6, SMAD7, SMG7, SNAP91, SNX18, SORCS2, SORL1, SOWAHA, SPARC, SPARCL1, SPAST, SPATS2L, SPOCK1, SPOCK2, SPP1, SRCAP, SRGAP2, SRPK2, SRR, SRSF5, SSTR2, SSTR4, ST6GALNAC5, STMN2, STMN4, STRIP2, STRN, STUB1, STX4, STXBP6, SUSD2, SUSD4, SV2B, SYN1, SYNGAP1, SYNJ1, SYNPR, SYT12, SYT4, TAC1, TAGLN3, TAOK2, TBC1D24, TENM3, TGFA, TIMP3, TLCD3B, TLE4, TM2D3, TMED3, TMEM108, TMEM130, TMEM179, TMEM196, TMX4, TNC, TNFRSF21, TOB2, TOMM20, TOMM70, TOX, TOX4, TRANK1, TRIM3, TRIM36, TRIP12, TRPC3, TSHZ1, TSPAN2, TSPYL2, TSPYL4, TYMS, TYRO3, UCP2, UNC5D, USP11, USP9X, VAT1, VAV3, VDAC2, VGF, VSTM2B, VWC2, WDR1, WDR47, WHRN, WNK2, WNT4, WNT7B, YWHAZ, ZBTB16, ZBTB20, ZBTB7C, ZDHHC14, ZEB2, ZHX1, ZIC1, ZIC4, ZNF423, ZNF521, ZNHIT1

Column: pnas.2020125118.sd03.xlsx-Gene_list_conserved-Gene_name
Genes (633): AACS, AAK1, AARS1, ABAT, ABI3BP, ABLIM1, ACE, ACHE, ACLY, ACYP1, ADARB1, ADCY2, ADCYAP1, ADCYAP1R1, ADGRL1, ADM, AFF2, AGK, AGPAT1, AKAP8L, ALDH1L1, ALDH2, ALDH5A1, AMIGO2, AMPH, ANK2, ANK3, ANOS1, ANP32A, ANXA2, AP2M1, AP3B2, APBA1, APP, ARCN1, ARHGAP32, ARID1B, ARL6IP4, ARL6IP5, ASAP1, ASCC2, ATP1B2, ATP2A2, ATP2C1, ATP5F1A, ATP6V0A1, ATP6V1C1, ATP8A2, ATRX, AUTS2, B3GALT2, BAALC, BACE1, BBS2, BCAS1, BCR, BDNF, BHLHE40, BMAL1, BRAF, BRINP1, BRSK2, BTBD3, CA10, CACNA1A, CACNA1C, CACNA1E, CACNA1G, CACNA2D1, CACNA2D2, CACNB4, CACNG5, CACNG7, CACNG8, CADM1, CALB2, CAMK4, CAMKK2, CAMKV, CARTPT, CASK, CBLN1, CBLN4, CCDC184, CCN2, CCN3, CCND2, CCSAP, CD47, CDC34, CDH12, CDH13, CDH2, CDH7, CDH8, CDHR1, CDK2AP1, CDKL5, CERK, CHD3, CHL1, CHRNA2, CHRNA4, CHRNB2, CHST11, CIAPIN1, CIT, CLASP2, CLCN3, CLCN7, CLIP2, CLMN, CLMP, CLSTN2, CLVS2, CNKSR2, CNKSR3, CNP, CNTNAP4, COL15A1, COL25A1, COPS5, CORO2B, CPLX3, CPNE6, CPNE7, CREBBP, CREG1, CRH, CRTAC1, CSNK1D, CSPG5, CTNNA2, CTNNB1, CTTN, CUX1, CYRIA, CYRIB, DEXI, DGCR2, DGKD, DGKZ, DKK3, DLAT, DLG4, DLGAP4, DMTN, DNAJC7, DNER, DPP6, DPYSL5, DSCAM, DTNBP1, DYNC1H1, DYRK1A, EDEM3, EDNRB, EEF1A2, EEF2K, EFNA5, EFNB3, EGR1, EIF4H, EML1, ENOPH1, ENPP2, EP300, EPHA4, EPHA5, ESRRA, ETV6, FAM135B, FAM3C, FAM43A, FARSA, FBXO32, FBXW7, FGF9, FGFR3, FIGN, FOS, FOXP2, FSTL1, FXYD6, GABRA1, GABRA3, GABRA5, GABRB3, GABRD, GABRG2, GAD1, GAD2, GAP43, GFAP, GFRA1, GIT1, GJD2, GLRA3, GLRB, GLRX, GLRX3, GLUD1, GLYR1, GM2A, GNAL, GNAO1, GNAS, GPM6B, GPR153, GPRC5B, GRIA2, GRIA4, GRID2IP, GRIK1, GRIK2, GRIK3, GRIN1, GRIN2B, GRM1, GRM4, GRM7, GSG1L, GSK3A, GSTA4, GTF2I, GUCY1A1, HAPLN4, HCN4, HERC1, HIVEP2, HLF, HNRNPU, HOMER2, HRH3, HS6ST3, HSD17B12, HSPD1, HTR1A, HTR7, ID2, IDH3A, IDUA, IGFBP3, IGFBP5, IGSF9B, IL1RAP, IMPA1, INA, INPP4B, INPP5A, INSYN1, INSYN2A, IP6K1, ITGA7, ITGB1, ITM2C, ITPKA, ITPR1, JDP2, JMJD1C, JUP, KCNA2, KCNA4, KCNAB2, KCNC2, KCNH2, KCNH3, KCNH8, KCNIP1, KCNJ6, KCNMA1, KCNQ3, KCTD1, KCTD13, KCTD17, KCTD2, KIF3C, KIF5A, KIT, KITLG, KLC1, KLHL1, KMT2C, L1CAM, LCP1, LDLR, LEF1, LGALS1, LGI4, LHFPL3, LHFPL6, LIMCH1, LIMK1, LIN7A, LMO1, LRP8, LRRC3B, LRRC55, LRRTM1, LRTM2, LY6H, LYNX1, LYPD1, LZTR1, MAL2, MAP2K1, MAP2K2, MAPK1, MAPK11, MAPT, MARK1, MAS1, MBP, ME3, MEF2A, MEIS2, MGAT1, MICU1, MLF2, MON1B, MRAP2, MRPL23, MRPL38, MSI2, MTCH2, MTMR9, MYO16, MYT1L, NBEA, NCDN, NCKAP1, NDN, NDUFB7, NECAB1, NECAB2, NECAP1, NECTIN1, NEFM, NETO1, NETO2, NF1, NFE2L3, NFIC, NFXL1, NKX2-1, NLGN1, NLGN2, NLGN4X, NOG, NOS1, NPC2, NPNT, NPTX2, NPTXR, NPY, NR1D1, NR4A1, NRCAM, NREP, NRG1, NRIP3, NRN1, NRSN2, NRXN1, NRXN2, NRXN3, NSDHL, NTNG1, NTRK2, NTS, NUTF2, NXPH3, NYAP2, OGFRL1, OPA1, OPCML, OPRK1, OSBPL2, OTX2, OXA1L, PACS1, PADI2, PAFAH1B1, PAK3, PAK5, PAK6, PAM, PAMR1, PBRM1, PCDH10, PCDH17, PCDH19, PCDH9, PCP4, PCP4L1, PDE1B, PDE5A, PDGFD, PDZD8, PEG10, PENK, PEX5, PEX5L, PGAP6, PHLDB1, PHLDB2, PI4KA, PITPNA, PITPNC1, PJA2, PKIA, PLCB4, PLCH2, PLCXD2, PLEKHG1, PLS3, PLXNA1, PLXNA4, PNISR, PODXL2, PPARGC1A, PPM1A, PPM1G, PRDX2, PRDX3, PRDX6, PRICKLE1, PRKCA, PRKCD, PRKCG, PROX1, PRPH, PRR12, PSD, PSMA4, PSMD11, PTCHD1, PTGR3, PTK2B, PTN, PTPN11, PTPN3, PTPRA, PTPRF, PTPRO, PTTG1IP, PYGL, RAB11FIP3, RAB1A, RAB7A, RADIL, RANGAP1, RAP1GAP, RASD2, RASGRP2, RASSF4, RBFA, RBFOX1, RBP4, RCAN2, RCN2, REEP2, RELN, RGS2, RGS4, RIMS3, ROBO1, RORA, RPS21, RSRP1, RTN4RL2, S100B, SAMD14, SBNO1, SCG2, SCG5, SCN1A, SCN1B, SCN3B, SCN8A, SCUBE1, SDHB, SDK2, SEMA5B, SEMA6A, SEMA6D, SEMA7A, SERPINE2, SERPINF1, SETBP1, SETD1A, SETD2, SEZ6, SFXN1, SHANK2, SHANK3, SHOC2, SIPA1L2, SLC12A2, SLC12A5, SLC17A6, SLC1A1, SLC1A2, SLC24A3, SLC29A4, SLC2A1, SLC2A13, SLC39A10, SLC39A6, SLC4A10, SLC6A1, SLC6A7, SLC8A1, SLC9A6, SMAD7, SMG7, SNAP91, SOCS2, SORCS2, SORL1, SOX14, SPARC, SPARCL1, SPAST, SPOCK1, SPOCK2, SPON1, SPP1, SRCAP, SRGAP2, SRPK2, SRSF5, SSTR2, SSTR4, ST6GALNAC5, STMN2, STMN4, STRIP2, STRN, STUB1, STXBP6, SUSD4, SV2B, SYN1, SYN2, SYNGAP1, SYNJ1, SYNJ2, SYNPR, SYT12, SYT4, TAGLN3, TAOK2, TBC1D24, TENM3, TGFA, TGFBI, TIMP2, TIMP3, TLCD3B, TLE4, TM2D3, TMED3, TMEM108, TMEM130, TMEM145, TMEM179, TMEM63C, TMUB1, TMX4, TNC, TNFRSF21, TNNI3, TOB2, TOMM20, TOMM70, TOX, TOX4, TPPP, TPPP3, TRANK1, TRH, TRIM3, TRIM36, TRIP12, TRPC3, TSC1, TSHZ1, TSPAN2, TSPYL2, TSPYL4, TST, TXNDC11, TYMS, TYRO3, UBE3A, UBN1, UBR4, UCP2, UGGT1, UGGT2, UNC5D, USP11, USP9X, UTRN, VAT1, VAV3, VDAC2, VGF, VPS39, VPS52, VSTM2B, VWC2, WAC, WDR1, WDR47, WHRN, WNK2, WNT4, WNT7B, YWHAZ, ZBTB16, ZBTB20, ZBTB7C, ZDHHC14, ZDHHC7, ZEB2, ZIC1, ZIC4, ZNF423, ZNF521, ZNHIT1, ZSCAN25

Column: pnas.2020125118.sd03.xlsx-All_gene_list_in_CM_VB-GeneSymbol
Genes (594): AACS, AAK1, AARS1, ABAT, ABI3BP, ABLIM1, ACE, ACHE, ACLY, ACYP1, ADARB1, ADCY2, ADCYAP1, ADCYAP1R1, ADGRL1, ADM, AFF2, AGK, AGPAT1, AKAP8L, ALDH1L1, ALDH2, ALDH5A1, AMIGO2, AMPH, ANK2, ANK3, ANOS1, ANP32A, ANXA2, AP2M1, AP3B2, APBA1, APP, ARCN1, ARHGAP32, ARID1B, ARL6IP4, ARL6IP5, ASAP1, ASCC2, ATP1B2, ATP2A2, ATP2C1, ATP5F1A, ATP6V0A1, ATP6V1C1, ATP8A2, ATRX, AUTS2, B3GALT2, BAALC, BACE1, BBS2, BCAS1, BCR, BDNF, BHLHE40, BMAL1, BRAF, BRINP1, BRSK2, BTBD3, CA10, CACNA1A, CACNA1C, CACNA1E, CACNA1G, CACNA2D1, CACNA2D2, CACNB4, CACNG5, CACNG7, CACNG8, CALB2, CAMK4, CAMKK2, CAMKV, CARTPT, CASK, CBLN1, CBLN4, CCDC184, CCN2, CCN3, CCND2, CCSAP, CD47, CDC34, CDH12, CDH13, CDH7, CDHR1, CDK2AP1, CDKL5, CERK, CHD3, CHL1, CHRNA2, CHRNA4, CHRNB2, CHST11, CIAPIN1, CIT, CLASP2, CLCN3, CLCN7, CLIP2, CLMN, CLMP, CLSTN2, CLVS2, CNKSR2, CNKSR3, CNP, CNTNAP4, COL15A1, COL25A1, COPS5, CORO2B, CPLX3, CPNE6, CPNE7, CREBBP, CREG1, CRH, CRTAC1, CSNK1D, CSPG5, CTNNA2, CTNNB1, CTTN, CUX1, CYRIA, CYRIB, DEXI, DGCR2, DGKD, DGKZ, DKK3, DLAT, DLG4, DLGAP4, DMTN, DNAJC7, DPP6, DPYSL5, DSCAM, DTNBP1, DYNC1H1, DYRK1A, EDEM3, EDNRB, EEF1A2, EEF2K, EFNA5, EFNB3, EGR1, EIF4H, EML1, ENOPH1, ENPP2, EPHA4, EPHA5, ESRRA, ETV6, FAM135B, FAM3C, FAM43A, FARSA, FBXO32, FBXW7, FGF9, FGFR3, FIGN, FOS, FOXP2, FXYD6, GABRA1, GABRA3, GABRA5, GABRB3, GABRD, GABRG2, GAD1, GAD2, GAP43, GFRA1, GIT1, GJD2, GLRA3, GLRB, GLRX, GLRX3, GLUD1, GLYR1, GM2A, GNAL, GNAO1, GNAS, GPM6B, GPR153, GRIA4, GRID2IP, GRIK2, GRIK3, GRIN1, GRIN2B, GRM1, GRM4, GRM7, GSG1L, GSK3A, GSTA4, GTF2I, GUCY1A1, HAPLN4, HCN4, HERC1, HIVEP2, HLF, HNRNPU, HOMER2, HRH3, HS6ST3, HSD17B12, HSPD1, HTR1A, HTR7, ID2, IDH3A, IDUA, IGFBP3, IGSF9B, IL1RAP, IMPA1, INA, INPP4B, INPP5A, INSYN1, INSYN2A, IP6K1, ITGA7, ITGB1, ITM2C, ITPKA, ITPR1, JDP2, JMJD1C, JUP, KCNA2, KCNA4, KCNAB2, KCNC2, KCNH2, KCNH3, KCNH8, KCNIP1, KCNJ6, KCNMA1, KCNQ3, KCTD1, KCTD13, KCTD17, KCTD2, KIF3C, KIF5A, KIT, KITLG, KLC1, KLHL1, KMT2C, L1CAM, LCP1, LDLR, LEF1, LGALS1, LGI4, LHFPL3, LHFPL6, LIMCH1, LIMK1, LIN7A, LMO1, LRP8, LRRC3B, LRRC55, LRRTM1, LRTM2, LY6H, LYNX1, LYPD1, MAL2, MAP2K1, MAP2K2, MAPK1, MAPK11, MAPT, MARK1, MAS1, MBP, ME3, MEF2A, MEIS2, MGAT1, MICU1, MLF2, MON1B, MRAP2, MRPL23, MRPL38, MSI2, MTCH2, MTMR9, MYO16, MYT1L, NBEA, NCDN, NCKAP1, NDN, NDUFB7, NECAB1, NECAB2, NECAP1, NECTIN1, NEFM, NETO1, NETO2, NF1, NFE2L3, NFIC, NFXL1, NLGN1, NLGN2, NLGN4X, NOG, NOS1, NPC2, NPNT, NPTX2, NPTXR, NPY, NR1D1, NR4A1, NRCAM, NREP, NRG1, NRIP3, NRN1, NRSN2, NRXN1, NRXN2, NRXN3, NSDHL, NTNG1, NTRK2, NTS, NUTF2, NXPH3, NYAP2, OGFRL1, OPA1, OPCML, OPRK1, OSBPL2, OTX2, OXA1L, PACS1, PADI2, PAFAH1B1, PAK3, PAK5, PAK6, PAM, PAMR1, PBRM1, PCDH10, PCDH17, PCDH19, PCDH9, PCP4, PCP4L1, PDE1B, PDE5A, PDGFD, PDZD8, PENK, PEX5, PEX5L, PHLDB1, PHLDB2, PI4KA, PITPNA, PITPNC1, PJA2, PKIA, PLCB4, PLCH2, PLCXD2, PLEKHG1, PLS3, PLXNA1, PLXNA4, PNISR, PODXL2, PPARGC1A, PPM1A, PPM1G, PRDX2, PRDX3, PRDX6, PRICKLE1, PRKCA, PRKCD, PRKCG, PROX1, PRPH, PRR12, PSMA4, PSMD11, PTCHD1, PTGR3, PTK2B, PTN, PTPN11, PTPN3, PTPRA, PTPRF, PTPRO, PTTG1IP, PYGL, RAB11FIP3, RAB1A, RAB7A, RADIL, RANGAP1, RAP1GAP, RASD2, RASGRP2, RASSF4, RBFA, RBFOX1, RBP4, RCAN2, RCN2, REEP2, RELN, RGS2, RGS4, RIMS3, ROBO1, RORA, RPS21, RSRP1, RTN4RL2, S100B, SAMD14, SBNO1, SCG2, SCG5, SCN1A, SCN1B, SCN3B, SCN8A, SCUBE1, SDHB, SDK2, SEMA5B, SEMA6D, SEMA7A, SERPINE2, SERPINF1, SETBP1, SETD1A, SETD2, SEZ6, SFXN1, SHANK2, SHANK3, SHOC2, SIPA1L2, SLC12A2, SLC12A5, SLC17A6, SLC1A1, SLC1A2, SLC24A3, SLC29A4, SLC2A1, SLC2A13, SLC39A10, SLC39A6, SLC4A10, SLC6A1, SLC6A7, SLC8A1, SLC9A6, SMAD7, SMG7, SNAP91, SOCS2, SORCS2, SORL1, SOX14, SPARC, SPARCL1, SPAST, SPOCK1, SPOCK2, SPON1, SPP1, SRCAP, SRGAP2, SRPK2, SRSF5, SSTR2, SSTR4, ST6GALNAC5, STMN2, STMN4, STRIP2, STRN, STUB1, STXBP6, SUSD4, SV2B, SYN1, SYN2, SYNGAP1, SYNJ1, SYNJ2, SYNPR, SYT4, TAGLN3, TBC1D24, TENM3, TGFA, TGFBI, TIMP2, TIMP3, TLCD3B, TM2D3, TMED3, TMEM108, TMEM130, TMEM145, TMEM179, TMX4, TNFRSF21, TOB2, TOMM20, TOMM70, TOX, TOX4, TPPP, TPPP3, TRANK1, TRH, TRIM3, TRIM36, TRPC3, TSHZ1, TSPAN2, TSPYL2, TSPYL4, TYMS, TYRO3, UCP2, UNC5D, USP11, USP9X, UTRN, VAT1, VAV3, VDAC2, VGF, VSTM2B, VWC2, WDR1, WDR47, WHRN, WNK2, WNT4, WNT7B, YWHAZ, ZBTB16, ZBTB20, ZBTB7C, ZDHHC14, ZEB2, ZIC1, ZNF423, ZNF521, ZNHIT1

Column: pnas.2020125118.sd08.xlsx-Gene_list_CM_specific-Gene_name
Genes (464): AAK1, AARS1, ABAT, ABHD2, ABI3BP, ABLIM3, ACE, ACHE, ACVR2A, ADCY2, ADCYAP1R1, ADD2, ADGRL1, ADORA2A, AGK, AGT, AKAP8L, ALCAM, ALDH1L1, ALDH2, ALDH5A1, ALDH7A1, AMIGO2, ANK3, ANKRD34B, ANP32A, AP2M1, AP3B2, APBA1, APP, AQP4, ARC, ARCN1, ARL6IP4, ARL6IP5, ASAP1, ATP1B2, ATP2A2, ATP5F1A, ATP8A1, ATP8A2, ATRX, AUTS2, B3GALT2, BAALC, BBS2, BCL11B, BCR, BRINP1, BRSK2, BTBD3, BTBD9, CACNA1C, CACNA1E, CACNA1H, CACNA2D1, CACNA2D2, CACNA2D3, CACNB3, CACNG7, CACNG8, CADM1, CALB2, CAMK4, CAMKV, CARTPT, CBLN4, CCK, CCNDBP1, CD44, CDH13, CDH8, CDHR1, CHD3, CHL1, CHRNB2, CIAPIN1, CIT, CLCN3, CLIP2, CNKSR2, CNTNAP3, COCH, COL25A1, COPS5, CORO2B, CPNE6, CPNE7, CRABP1, CREBBP, CRH, CRKL, CRTAC1, CRYM, CSPG5, CTNNA2, CTSF, CTTN, CUX1, CYB5R3, CYGB, CYRIA, CYRIB, DDN, DEXI, DGCR2, DGKD, DGKZ, DKK3, DLAT, DLG4, DLGAP4, DMTN, DNAJC7, DPP6, DRD1, DYNC1H1, ECE2, EDNRB, EEF1A2, EEF2K, EFNA5, EFNB3, EGR1, EHMT1, ENPP2, EPC1, EPHA4, ESRRG, ETV6, FAM3C, FARSA, FHDC1, FIGN, FNBP1L, FOS, FOXG1, FOXP1, FOXP2, GABRA1, GABRA5, GABRB3, GABRD, GABRG1, GABRG2, GAD1, GAD2, GBX2, GDA, GFAP, GIT1, GLRB, GLRX, GLUD1, GM2A, GNAL, GNAO1, GNG7, GPD1, GPM6B, GPR101, GPR153, GPRIN3, GRIA1, GRIA2, GRIA3, GRIK2, GRIN1, GRIN2B, GRM1, GRM3, GRM4, GRM7, GRM8, GSG1L, GSK3A, GSTA4, GTF2I, GUCY1A1, HAPLN4, HCRTR2, HERC1, HEXA, HIVEP2, HNRNPU, HS6ST3, HSD17B12, HSPB8, HSPD1, HTR7, ICAM5, IDH2, IDH3A, IDUA, IGFBP4, IGFBP5, IGSF9B, INA, INSYN1, INSYN2A, IP6K1, IRF2BPL, ISOC1, ITGA7, ITGB1, ITM2C, ITPR1, JAKMIP1, JMJD1C, KALRN, KCNA4, KCNC2, KCNIP1, KCNJ6, KCNMA1, KCNQ5, KCTD1, KCTD13, KCTD17, KIF5A, KLC1, KMT5A, L1CAM, LAMP5, LGI4, LHFPL3, LIFR, LRRC3B, LRTM2, LY6H, LYNX1, LYPD1, MAGEL2, MAL2, MAP2K1, MAP2K2, MAPK1, MAPK11, MAPT, MARK1, MBOAT7, MEF2A, MEIS2, METTL9, MLF2, MRPL38, MRTFB, MSI2, MYO16, MYT1L, N4BP2, NCDN, NCKAP1, NDN, NDNF, NECAB1, NECAB2, NECAP1, NETO1, NFE2L3, NFXL1, NGEF, NKX2-1, NLGN1, NLGN2, NLGN4X, NNAT, NOG, NOS1, NPC2, NPNT, NPY, NR1D1, NR4A1, NRCAM, NRSN2, NRXN1, NRXN2, NRXN3, NSDHL, NSG2, NTRK1, NTRK2, NTS, NYAP2, OPRK1, P3H3, PADI2, PAFAH1B1, PAK3, PAK5, PAK6, PAM, PAPSS1, PAX6, PBRM1, PCDH1, PCDH10, PCDH9, PCP4, PCP4L1, PDE1A, PDE1B, PDE5A, PDE7B, PDYN, PEG10, PENK, PEX5, PGRMC1, PGRMC2, PHGDH, PI4KA, PJA2, PKIA, PLCH2, PLXNA1, PLXNA4, PLXND1, PNISR, PPARGC1A, PPP1R1B, PRDX2, PRDX6, PRKCG, PRPH, PRR12, PSD, PSMD11, PTGR3, PTN, PTPN11, PTPN3, PTPRA, PTPRF, PTPRO, PTTG1IP, RAB11FIP3, RADIL, RANGAP1, RAP1GAP, RARB, RASAL1, RASD2, RASGRP2, RASSF4, RBFA, RBFOX1, RBP4, RCAN2, RCN1, REEP2, RGS14, RGS2, RGS9, RIMS3, ROBO1, RPS21, RSRP1, SAMD14, SCG2, SCG5, SCN1B, SCN3B, SCUBE1, SEC14L1, SEMA3C, SEMA3F, SEMA5B, SEMA6D, SERPINE2, SETBP1, SETD1A, SETD2, SEZ6, SFXN1, SGSM1, SHANK3, SHOC2, SLC12A5, SLC16A2, SLC18A3, SLC1A1, SLC1A2, SLC1A3, SLC24A3, SLC2A1, SLC2A13, SLC6A1, SLC6A7, SLC8A1, SLC9A6, SLIT2, SMG7, SORCS1, SORCS2, SORCS3, SORL1, SOWAHA, SPARC, SPARCL1, SPAST, SPATS2L, SPOCK2, SPON1, SPP1, SRCAP, SRPK2, SRSF5, ST6GALNAC5, STRIP2, STXBP6, SULF1, SUSD4, SV2C, SYNGAP1, SYNJ1, SYNPR, SYT12, SYT4, SYT6, TAC1, TAGLN3, TENM3, TESC, TIMP2, TIMP3, TLE4, TM2D3, TMEM130, TMEM215, TMX4, TNNT1, TOMM20, TOMM70, TPBG, TRANK1, TRH, TRIM3, TRPC5, TSHZ1, TSPYL2, TSPYL4, TTR, TYRO3, UNC5D, USP11, UTRN, VAT1, VDAC2, VGF, VSTM2B, WDR1, WFS1, WHRN, WLS, WNT4, YWHAZ, ZBTB16, ZDHHC14, ZIC1, ZNF483, ZNF521, ZNHIT1

Column: pnas.2020125118.sd08.xlsx-All_gene_list_in_CM_acc-GeneSymbol
Genes (465): AAK1, AARS1, ABAT, ABHD2, ABI3BP, ABLIM3, ACE, ACHE, ACVR2A, ADCY2, ADCYAP1R1, ADD2, ADGRL1, ADORA2A, AGK, AGT, AKAP8L, ALCAM, ALDH1L1, ALDH2, ALDH5A1, ALDH7A1, AMIGO2, ANK3, ANKRD34B, ANP32A, AP2M1, AP3B2, APBA1, APP, AQP4, ARC, ARCN1, ARL6IP4, ARL6IP5, ASAP1, ATP1B2, ATP2A2, ATP5F1A, ATP8A1, ATP8A2, ATRX, AUTS2, B3GALT2, BAALC, BBS2, BCL11B, BCR, BRINP1, BRSK2, BTBD3, BTBD9, CACNA1C, CACNA1E, CACNA1H, CACNA2D1, CACNA2D2, CACNA2D3, CACNB3, CACNG7, CACNG8, CADM1, CALB2, CAMK4, CAMKV, CARTPT, CBLN4, CCK, CCNDBP1, CD44, CDH13, CDH8, CDHR1, CHD3, CHL1, CHRNB2, CIAPIN1, CIT, CLCN3, CLIP2, CNKSR2, CNTNAP3, COCH, COL15A1, COL25A1, COPS5, CORO2B, CPNE6, CPNE7, CRABP1, CREBBP, CRH, CRKL, CRTAC1, CRYM, CSPG5, CTNNA2, CTSF, CTTN, CUX1, CYB5R3, CYGB, CYRIA, CYRIB, DDN, DEXI, DGCR2, DGKD, DGKZ, DKK3, DLAT, DLG4, DLGAP4, DMTN, DNAJC7, DPP6, DRD1, DYNC1H1, ECE2, EDNRB, EEF1A2, EEF2K, EFNA5, EFNB3, EGR1, EHMT1, ENPP2, EPC1, EPHA4, ESRRG, ETV6, FAM3C, FARSA, FHDC1, FIGN, FNBP1L, FOS, FOXG1, FOXP1, FOXP2, GABRA1, GABRA5, GABRB3, GABRD, GABRG1, GABRG2, GAD1, GAD2, GBX2, GDA, GFAP, GIT1, GLRB, GLRX, GLUD1, GM2A, GNAL, GNAO1, GNG7, GPD1, GPM6B, GPR101, GPR153, GPRIN3, GRIA1, GRIA2, GRIA3, GRIK2, GRIN1, GRIN2B, GRM1, GRM3, GRM4, GRM7, GRM8, GSG1L, GSK3A, GSTA4, GTF2I, GUCY1A1, HAPLN4, HCRTR2, HERC1, HEXA, HIVEP2, HNRNPU, HS6ST3, HSD17B12, HSPB8, HSPD1, HTR7, ICAM5, IDH2, IDH3A, IDUA, IGFBP4, IGFBP5, IGSF9B, INA, INSYN1, INSYN2A, IP6K1, IRF2BPL, ISOC1, ITGA7, ITGB1, ITM2C, ITPR1, JAKMIP1, JMJD1C, KALRN, KCNA4, KCNC2, KCNIP1, KCNJ6, KCNMA1, KCNQ5, KCTD1, KCTD13, KCTD17, KIF5A, KLC1, KMT5A, L1CAM, LAMP5, LGI4, LHFPL3, LIFR, LRRC3B, LRTM2, LY6H, LYNX1, LYPD1, MAGEL2, MAL2, MAP2K1, MAP2K2, MAPK1, MAPK11, MAPT, MARK1, MBOAT7, MEF2A, MEIS2, METTL9, MLF2, MRPL38, MRTFB, MSI2, MYO16, MYT1L, N4BP2, NCDN, NCKAP1, NDN, NDNF, NECAB1, NECAB2, NECAP1, NETO1, NFE2L3, NFXL1, NGEF, NKX2-1, NLGN1, NLGN2, NLGN4X, NNAT, NOG, NOS1, NPC2, NPNT, NPY, NR1D1, NR4A1, NRCAM, NRSN2, NRXN1, NRXN2, NRXN3, NSDHL, NSG2, NTRK1, NTRK2, NTS, NYAP2, OPRK1, P3H3, PADI2, PAFAH1B1, PAK3, PAK5, PAK6, PAM, PAPSS1, PAX6, PBRM1, PCDH1, PCDH10, PCDH9, PCP4, PCP4L1, PDE1A, PDE1B, PDE5A, PDE7B, PDYN, PEG10, PENK, PEX5, PGRMC1, PGRMC2, PHGDH, PI4KA, PJA2, PKIA, PLCH2, PLXNA1, PLXNA4, PLXND1, PNISR, PPARGC1A, PPP1R1B, PRDX2, PRDX6, PRKCG, PRPH, PRR12, PSD, PSMD11, PTGR3, PTN, PTPN11, PTPN3, PTPRA, PTPRF, PTPRO, PTTG1IP, RAB11FIP3, RADIL, RANGAP1, RAP1GAP, RARB, RASAL1, RASD2, RASGRP2, RASSF4, RBFA, RBFOX1, RBP4, RCAN2, RCN1, REEP2, RGS14, RGS2, RGS9, RIMS3, ROBO1, RPS21, RSRP1, SAMD14, SCG2, SCG5, SCN1B, SCN3B, SCUBE1, SEC14L1, SEMA3C, SEMA3F, SEMA5B, SEMA6D, SERPINE2, SETBP1, SETD1A, SETD2, SEZ6, SFXN1, SGSM1, SHANK3, SHOC2, SLC12A5, SLC16A2, SLC18A3, SLC1A1, SLC1A2, SLC1A3, SLC24A3, SLC2A1, SLC2A13, SLC6A1, SLC6A7, SLC8A1, SLC9A6, SLIT2, SMG7, SORCS1, SORCS2, SORCS3, SORL1, SOWAHA, SPARC, SPARCL1, SPAST, SPATS2L, SPOCK2, SPON1, SPP1, SRCAP, SRPK2, SRSF5, ST6GALNAC5, STRIP2, STXBP6, SULF1, SUSD4, SV2C, SYNGAP1, SYNJ1, SYNPR, SYT12, SYT4, SYT6, TAC1, TAGLN3, TENM3, TESC, TIMP2, TIMP3, TLE4, TM2D3, TMEM130, TMEM215, TMX4, TNNT1, TOMM20, TOMM70, TPBG, TRANK1, TRH, TRIM3, TRPC5, TSHZ1, TSPYL2, TSPYL4, TTR, TYRO3, UNC5D, USP11, UTRN, VAT1, VDAC2, VGF, VSTM2B, WDR1, WFS1, WHRN, WLS, WNT4, YWHAZ, ZBTB16, ZDHHC14, ZIC1, ZNF483, ZNF521, ZNHIT1
